Gene lists read by software from the paper's tables and supplementary files (Rummagene). Names were converted to human gene symbols, whatever the organism studied; row order is not kept.

Genes (24): UGT1A10, SLC7A5, OSGIN1, ASNS, MDM2, CEBPB, HMOX1, FTL, SRXN1, GADD45A, TXNRD1, GCLM, TRIB3, NQO1, TNFRSF10B, UGT1A8, ATF5, SNAI2, CHAC1, GDF15, DDIT3, UGT1A6, ME1, SLC7A11
Column: 204_2022_3436_MOESM4_ESM.docx-0-Differentially_expressed_genes; 204_2022_3436_MOESM4_ESM.docx-1-Differentially_expressed_genes; 204_2022_3436_MOESM4_ESM.docx-2-Differentially_expressed_genes; 204_2022_Article_3436.nxml--Differentially_expressed_genes
Caption: Supplementary file4 (Comparison data Elkin) (DOCX 40 KB)

Genes (25): ASNS, GCLM, ME1, UGT1A8, TXNRD1, SRXN1, MDM2, GADD45A, SLC7A5, GDF15, CEBPB, NQO1, OSGIN1, ATF5, DDIT3, CHAC1, ALAS1, SNAI2, TRIB3, UGT1A6, TNFRSF10B, FTL, UGT1A10, SLC7A11, HMOX1
Column: 204_2022_3436_MOESM3_ESM.xlsx-DEG_info-Unnamed_0
Caption: Supplementary file3 (DRCs 26 DEGs) (XLSX 75 KB)

Paper: PMC9859926
